Paper: PMC8516989
Gene lists read by software from the paper's tables and supplementary files (Rummagene). Names were converted to human gene symbols, whatever the organism studied; row order is not kept.

Column: 42003_2021_2706_MOESM4_ESM.xlsx-Figure3-Transcriptomic_gene_data
Caption: and to reproduce figures have been made freely available in Zenodo under accession code: **1**  Supplementary Data 1
Genes (84): SLC1A2, DIO2, PVALB, PLP1, CCK, ITPKA, MOG, PACSIN1, RASGRF1, NRN1, SFXN5, PAQR6, CRACDL, HAPLN1, RGS5, CHN1, KCNJ10, MBP, KRT17, PCP4, SLC6A1, GABRD, SCN1B, NPTX2, MAG, S100B, PPP4R4, TAC1, RPH3A, PCSK1, SPARCL1, DIRAS2, CPNE9, TTR, WIF1, CA11, MT1G, VSNL1, CXCL14, SOWAHA, RGS4, LAMP5, SIRPA, VIP, ALDOC, CRH, GDA, UNC13C, HLF, NKX6-2, DDN, SERPINF1, RAPGEF4, PLEKHB1, CAMK2A, SLC39A12, PCP4L1, NECAB2, NRGN, PLCD3, SLC30A3, SNCG, TAMALIN, ETNPPL, APOC1, CX3CL1, VXN, TUBA4A, NPPA, ICAM5, AQP4, MRO, GJB6, MOBP, GABRA1, CST3, PYGM, MAL, SMIM43, AIFM3, ALDH1A1, CRHBP, FGF1, MT3
